Paper: PMC7994447
Gene lists read by software from the paper's tables and supplementary files (Rummagene). Names were converted to human gene symbols, whatever the organism studied; row order is not kept.

Column: 41467_2021_22197_MOESM3_ESM.xlsx-Data_S13-tf_name
Caption: benchmarks (more performance evaluation on other data sets can be found in Supplementary Data **1**)  Supplementary Data 1–16
Genes (45): ASCL1 CPEB1 E2F1 E2F6 EGR1 EGR2 EGR3 ETV2 ETV5 FLI1 FOXJ3 FOXL1 FUBP1 IRF3 IRF4 KLF12 KLF15 KLF16 KLF3 KLF6 LMX1A MAZ MEF2B OSR2 PATZ1 PAX5 PITX2 PRDM6 RUNX2 RXRA SOX10 SOX2 SOX4 SP1 SP2 SP3 SP4 STAT1 TAF1 TBX1 TBX15 THAP1 VEZF1 WT1 ZFX
